Paper: PMC7025138 (part 1 of 13)
Gene lists read by software from the paper's tables and supplementary files (Rummagene). Names were converted to human gene symbols, whatever the organism studied; row order is not kept.

Column: main.nxml--Gene
Caption: the DTI-derived FA feature in the hippocampus (Bonferroni corrected p = 8 × 10−4; **Table 3**)  Set-based association for 23 IGAP loci and the FA feature using all the common variants (MAF ≥ 0.05) in the neighborhood of the identified risk gene corresponding to each AD risk locus. Empirical p-values were calculated using 20,000 permutations in PLINKCELF1CLUSORL1PICALMFERMT2HLA-DRB5SLC24A4HLA-DRB1EPHA1CASS4RIN3CD33INPP5DBIN1PTK2BZCWPW1CR1NME8ABCA7MEF2CCD2APDSG2MS4A6A
Genes (23): ABCA7, BIN1, CASS4, CD2AP, CD33, CELF1, CLU, CR1, DSG2, EPHA1, FERMT2, HLA-DRB1, HLA-DRB5, INPP5D, MEF2C, MS4A6A, NME8, PICALM, PTK2B, RIN3, SLC24A4, SORL1, ZCWPW1

Column: mmc2.xlsx-Table_S6-Unnamed_1
Genes (89): ABCA6, ACSL4, AKTIP, ARAP1, ARGLU1, ATP5F1A, ATP5F1D, B3GAT2, BGN, BLNK, BNIP3L, BRD2, BUB3, BZW1, C5AR1, CCDC88B, CCNB2, CCPG1, CD2, CD27, CD3D, CLU, CLVS1, CMPK1, COX7B, CSNK1G2, CXCR1, DAAM2, DCTN1, DCTN2, DHRS4L2, DOK4, DYSF, EDEM3, EHMT2, EMID1, FCMR, FCRL6, GLRX5, GRN, HAGH, HBG1, HCN3, HDAC10, HERC5, HLA-DQA1, HNRNPH3, IDH3G, IFIT3, JAK1, JMJD1C, KPNB1, LCN2, LINGO1, MIEN1, MRPL24, MSRB1, NDUFS6, NEK7, NPM1, NSD3, PARP1, PCNP, PLXNB2, POLR2I, POM121, PPP1R3B, PPP4C, PYGO2, RAD21, RFNG, RPL39, RPS15A, RPS8, SAMD11, SERINC1, SNRPD2, STK4, STUB1, TBX21, TIMM17B, TMEM176B, TRIM28, TXN2, TYK2, UBA1, UBL7, WAS, XPO6

Column: mmc2.xlsx-Table_S6-Unnamed_2
Genes (109): AASDHPPT, AATF, ADGRB1, AIP, ARG2, ARHGAP25, ATF7IP, ATP6V0A1, AURKAIP1, BACH1, BAGE, BNIP2, BRD2, BRD4, BZW1, CD164L2, CD79A, CD81, CDK11A, CHMP2A, CLNK, CLTB, CNOT11, CNOT8, COX7B, COXFA4, CPA3, CSGALNACT2, CXCR2, DCTN2, DDX24, DDX41, DDX56, DICER1, DOK4, DPM2, EDEM3, EEF1B2, EIF3E, EMC10, EMID1, ERBIN, EVX2, FCRLA, FGL2, GLRX5, GNAI2, GOLM2, GZMA, HERC5, HINT1, HNRNPA1, HNRNPK, ID3, IDH2, IFI35, IFIT1, IL17RA, INPP5K, IQGAP1, KRTAP10-3, LAT, LMBRD1, LPAR2, LRP10, LYN, MEGF9, MMP9, MOB1A, MRPL51, MTCH1, NAGA, NCF4, NDUFA11, NDUFB2, NDUFC1, NDUFS6, NINJ1, NPM1, NRGN, NUDC, OTOS, PAF1, PCLAF, PCNP, PLEKHB1, PRRC2A, PRSS33, RAB10, RASAL3, RBL2, RBM39, RFNG, RGPD1, RHOA, ROCK1, RPS15A, S1PR5, SELENBP1, SPI1, STAG2, TAF10, TIMM17B, TRIM28, TXN2, UBA1, XAB2, XPO6, ZBTB34

Column: mmc2.xlsx-Table_S6-Unnamed_3
Genes (116): AATF, ACSL4, ACTN1, AFF4, AP1G2, APOBR, ARG2, ARHGAP4, ARID4B, ASB10, ATG16L2, ATP5F1D, ATP5ME, ATRAID, BACH2, BANK1, BPGM, CD22, CD300E, CD53, CHD4, CLTB, CMPK1, CORO1A, CPNE7, CRLF3, CSF3R, DCAF7, DEFA4, DENND1C, DENND2D, DGAT2, DMTN, DNM2, DOK4, DYSF, ECE1, EEIG2, EIF3E, EIF3F, ELOB, EOMES, ERBIN, ETS1, FAM50A, FANCL, FBXL3, FBXL5, FIBP, FMOD, FOXN2, GHRHR, GNB2, GOLM2, GPS2, GUK1, H3C3, HINT1, HMBS, IL31, INPP5K, ISG15, ITPRIP, JPT1, KDM6B, KRTAP10-10, MAP4K1, MDN1, MECP2, MOB3A, MRPS34, NCF4, NCOA5, NDUFA11, NDUFA3, NKG7, OASL, OLIG2, OSBPL8, OTOS, OTUD1, PAF1, PELI1, PIP4P2, PPP1R12A, PSMA6, PTPRCAP, RABL2B, RBBP8NL, RBM10, RHBDD3, RPL10A, RPL9, SAMD11, SCAI, SIDT2, SLC7A6OS, SLMAP, SMARCC2, SPI1, SRSF11, STAG2, STUB1, STXBP3, SUCLG1, TAF10, TECPR2, TLN1, TMED7, TREML1, USHBP1, VPS51, WAS, WDR83OS, XAB2, ZDHHC12

Column: mmc2.xlsx-Table_S6-Unnamed_4
Genes (122): ABLIM1, ACAP2, ADGRG1, ADNP, AGAP4, AIP, APOD, ARAP3, ASTL, ATCAY, ATP6AP1, BACH1, BAG6, BGN, BIRC5, BLOC1S1, BLVRB, BPGM, CA1, CCNG2, CD19, CD46, CD79A, CDC37, CDK11A, CDKN1B, CHD4, CHMP1A, CLK1, CLTB, CORO1A, COX14, COX7A2, CPNE7, CSF1R, CTNNA1, DPH5, DYRK1A, DYSF, EIF3L, EIF4G1, ELANE, ELOB, ENTPD8, FBXL3, FCRL2, FKBP8, GABPA, GK, GMPPA, GRB2, HSD17B10, HSPA8, IFIT1, IRF7, ITGB5, ITPRIP, KIFC2, LCK, LEMD3, LINGO1, LRRC49, LUC7L3, MAP3K11, MBD3, MMP9, MOB3A, MX1, MYSM1, NAT10, NDUFB11, NEK7, NIN, NRBF2, NUP214, OS9, OSBPL8, OTUD1, P2RY8, PABIR2, PCNP, PDE7A, PFDN1, PGD, PLEKHN1, POLRMT, POU2F1, PPM1B, PPP1R16B, PRAMEF13, PRDM2, PRPF31, PSMC5, PTAFR, PTGDR, PTGDR2, PTP4A2, RAB11FIP1, RASSF2, RBM42, RHOH, RNF13, ROPN1L, RPL9, RPS15, RPS21, RPS8, SART3, SF3B5, SIPA1, SLC12A9, SNRPD2, TLX3, TMEM278, TNS1, TRANK1, TRAPPC5, UQCR10, WAS, WDR83OS, ZBTB34, ZDHHC12

Column: mmc2.xlsx-Table_S6-Unnamed_5
Genes (127): ACAP2, ADD3, AFF3, ALDH2, AMD1, AP1B1, ARHGEF1, ASTL, ATCAY, ATF2, ATIC, ATP6V1B2, ATXN3L, B3GAT1, BATF2, BLOC1S1, BRD2, CA1, CANT1, CARMIL2, CCNL1, CCR7, CD164L2, CD2, CD22, CD2BP2, CD72, CD96, CDK11A, CEP170, CHMP2A, CLK1, CMTM5, CNEP1R1, COMMD7, COX7C, CPQ, CTBP2, CTCF, CTSG, DENND1C, DGAT1, DMTN, EDEM3, EGLN1, EHMT2, EIF3F, EIF4G1, EPB42, FAM13B, FARSA, FAS, FIBCD1, FLNA, FMR1, FOXN2, G6PD, GABPA, GALNT9, GAPDHS, GOLM2, GOLPH3, GPBAR1, GRM1, GZMB, GZMH, HAX1, HCK, HNRNPK, IL6R, INPP4A, ISG15, KEL, KMT2C, KPNB1, LDHB, LRRC4, LYST, MAP4K4, MBTD1, MCRIP1, MMP9, MRPL53, MRPL9, MYL12B, MYO5A, NDUFB7, NDUFV1, NOL7, OAS3, OR7C2, ORM2, PEBP1, PELI1, PFDN5, PLCH2, PODN, POLR2I, PSMC3, PSMD8, PTAFR, RASGRF1, RCN3, RNF169, RNPEPL1, RPL24, RPL9, RPS21, RRM2, SDCBP, SF3B2, SF3B5, SIGLEC8, SMG1, SNCA, SNX27, SPSB3, TBC1D23, TECPR2, THOC5, TMEM147, TMEM168, TRAM1, TRAPPC5, TXN2, VASP, XAB2

Column: mmc2.xlsx-Table_S6-Unnamed_6
Genes (130): ABCA9, ACSL4, ADAM7, ADGRB1, ADGRB2, AHSP, AMD1, AP1AR, AP2M1, ARL6IP6, ATF2, ATP5F1A, ATP5PD, ATXN3L, BASP1, BRMS1, BTAF1, CCNG2, CD19, CDC37, CDK19, CEACAM3, CENPT, CHD3, CHD8, CLC, CNGB1, COX17, COX6C, COXFA4, CPA3, CPQ, CRY2, CST3, CTCF, CTDSPL, CYC1, DCP2, DDX56, DHX34, E2F5, ECHS1, EIF3A, EVI2B, EVX2, FAM168A, FAM89B, FASLG, FBXL3, FCRL1, FCRL6, FIS1, FOXK1, GBF1, GK, GLRX3, HDC, HNRNPUL1, HSPA9, IFI44L, IFIT1B, IL17RC, IL24, IL6R, IREB2, JMJD8, KIR3DS1, KMT2C, LILRB3, LPAR2, LRFN3, MAL, MAP3K3, MAPK1, MATR3, MCL1, MCRIP1, MICU1, MKI67, MRPL24, MRPL37, MRPL9, MRPS2, MTMR6, MX1, MYO5A, NADK, NCF2, NDUFA11, NDUFB10, NDUFB7, NDUFC1, NDUFS5, NLRC3, NUP98, OR2A14, PAF1, PDLIM7, PGD, PHC3, PRP4K, PRPF31, PTPRC, PTPRE, PTRHD1, RAB24, RBX1, RHBDD3, RICTOR, RNF13, RPL22, RPS21, SATB1, SF3B2, SLC30A7, SMARCC1, SNCA, SPANXN1, SPI1, SSRP1, STXBP2, TECPR2, TET2, TGFBR1, TLE5, TMEM147, TMEM71, TNS1, TRIM21, VPREB3

Column: mmc2.xlsx-Table_S6-Unnamed_7
Genes (131): ABHD14A, ACBD5, ACTN4, ALOX5, ANKRD40, ANKS3, APOBEC3G, APOBR, ATP6V0D1, BACH1, BAP1, BASP1, BAZ2B, BNIP3L, BOP1, CARM1, CD163, CD27, CD44, CD47, CD52, CD72, CD79B, CDC5L, CDK4, CEACAM8, CEBPE, CHMP2A, CORO1A, COXFA4, CYC1, DCAF12, DCTN1, DENND1C, DENND6B, DENR, DHPS, DHTKD1, DNTTIP1, DYNC1LI2, DYNLL2, ECHS1, EML4, ENTPD8, EPN1, FAM120A, FAM53C, FAM89B, FARSA, FASTKD4, FBXW7, FCRL1, FGFBP2, FMO3, FMR1, FOXJ3, FOXK1, GALNT15, GAPVD1, GARIN1B, GHRHR, GPR18, GZMB, HCK, HERC4, HMCES, HSPB7, IFI6, IFIT1B, IMP4, IREB2, ITGA2B, ITGA5, ITPRIP, ITSN2, KLK3, KRTAP5-1, KRTCAP2, LDLRAP1, LINGO4, LMF2, LYSMD3, MAP3K5, MAPK14, MAPK3, MBNL2, MBTD1, MDH1, MRPL22, MRPL23, MRPL40, MRPL51, MTMR6, NAXE, NDUFB4, NEDD9, NFATC2, NRDC, OR5M1, OSBPL11, PAIP2, PHF20, PLCB2, PODN, POP7, PRKD2, PRRC2A, PSMA6, RAB21, RAG2, RASAL3, RGS2, RPL7A, RPS19BP1, SLC30A9, SMARCC1, SPACA4, SPI1, STAT5B, SUPT5H, SUSD6, TAB2, TLE5, TMED7, TPX2, UBE2L6, USP11, USP20, WDR83OS, YOD1, ZNF140

Column: mmc2.xlsx-Table_S6-Unnamed_8
Genes (133): ABHD14A, ADAM7, ADCY4, ALDOA, ANKRD40, ANKS1B, AP5B1, APBB1, APOBEC3C, AQP7, ATG13, ATP1A1, ATP2B4, ATP5MC2, ATP5PO, ATP6AP1, ATRAID, BABAM1, BCAS4, BRI3, BTLA, C2CD5, CACNG5, CCL4, CCNB1, CCNG1, CD200, CDKN1C, CEACAM6, CEP57, CLEC12A, COQ8B, COX7C, CREB3L3, CRLF3, CRY2, CYB5R4, DEDD2, DEFA4, DENR, DNPEP, DPP7, EPB42, FAF1, FAM168A, FECH, FLAD1, FYB1, GABPA, GAPDHS, GAPVD1, GMPR, GNA13, GNB1, GRPEL2, HCFC1R1, HLA-E, IFRD1, IKZF5, IL10RB, IL5RA, ILK, INO80E, ITGA5, ITGA6, ITM2A, KBTBD13, KIF3B, KIR3DS1, KRTAP10-2, LCE1D, LILRB3, LYAR, LYSMD3, MAP4K1, MIS18BP1, MOSPD2, MRPL23, MRPS2, NACA, NANOGNB, NCOR1, NDUFS6, NELFE, NKX2-4, NPEPPS, NUMB, OAS3, ORM2, PAK1, PCBP4, PCNP, PDP1, PILRA, PIP4K2C, PLEKHA3, PLEKHB1, POU2AF1, PPP3CC, PRDX4, PRKCSH, PRPF31, PSMA6, PTRHD1, RAP1B, RBM10, RBM42, REM1, RNF149, RNF31, ROR1, RPL30, RPL7, SF3A1, SF3B5, SH3KBP1, SIGLEC1, SMAD3, SMG7, SNRK, SURF1, TAF1D, TGFBR1, TMEM88, UBXN4, UXT, VKORC1, VPREB3, VPS13C, WDR54, YOD1, ZNHIT1, ZSCAN21

Column: mmc2.xlsx-Table_S6-Unnamed_9
Genes (132): ABCA6, ABHD3, ADPGK, AHSP, ALDH18A1, ALOX5, ANAPC11, ANAPC5, ANKRD10, AP1AR, AP1G2, ARHGAP44, ARL4C, ARL6IP6, ATP5MC1, ATP5PF, BBOF1, BID, BUB1, C2CD5, CBFB, CCL23, COPZ1, CORO7, COX6C, COX7C, CREBRF, CSE1L, CYB5R4, DAPP1, DCXR, DES, DMTF1, DOCK5, DOCK8, DYNC1LI2, EBF1, ECI1, EFHD2, EIF3I, EIF3L, EIF4G1, ETNK1, FAM110C, FARSA, FBL, FBP1, FBXO33, FCER2, FGL2, FOXJ3, GAB2, GARIN1B, GOLM2, HMOX1, HNRNPUL1, HOPX, HP1BP3, HYCC2, IFIT3, IFITM3, IFNGR2, IL1R2, IL2RB, IQSEC1, JPT1, KAT2B, KIAA1217, KLF12, LAMP2, LEMD3, LGALS3, LIME1, LPAR2, LRFN3, LTA, LTF, MEPCE, MSRB1, MYO1G, NDUFA3, NDUFB7, NIBAN1, NR1H2, OR52R1, OR9K2, PCBP4, PI4KA, PILRA, PM20D2, PODXL, POTEA, POTEG, PPBP, PPIP5K2, PPP1R15B, PPP1R7, PPP2R1A, PRKCD, PRPF8, PSMD1, PTOV1, PTRHD1, RBBP8NL, RCOR1, RESF1, RIPOR2, ROPN1L, RPL11, RPL27, RPS19BP1, SCAI, SELENOW, SLAIN1, SLC25A39, SLC41A1, SMG7, SPTBN1, STAT3, STAT5B, TBCB, TGFB1, TLX3, TMEM138, TMEM219, TRABD2A, UBFD1, UFL1, UQCR10, USP18, VPS8, ZNHIT1

Column: mmc2.xlsx-Table_S6-Unnamed_10
Genes (132): ACRBP, ACTB, ADNP, ANAPC11, ANKS3, AP5B1, APPL1, ARHGEF3, ARSD, ATP6V0B, ATP6V1B2, ATP6V1F, BIRC3, BNIP2, BST2, CALML4, CD55, CD79B, CDC20, COL4A2, COMMD7, COX5B, COX6C, COX7A2, CR2, CREBRF, CRISPLD2, CUEDC2, CYRIB, DAXX, DBI, DCAF12, DDX27, DGCR6L, DMTF1, DPEP3, DR1, DYNC1LI2, DYRK1A, ELANE, ELOB, EPHX2, EQTN, FASTKD4, FBXL3, FECH, FLNA, FOXJ3, FUBP3, GAB2, GALC, GATA2, GDPD3, GFI1, GIGYF2, GORASP2, GZMA, IFFO2, IFI44, IFI44L, IGF1, IKBKB, INO80D, ISLR, ITPRIPL1, KCNJ2, KLHL2, KLK3, KRTCAP2, LDHB, LIME1, MAF1, MAP2K2, MAST3, MBNL2, MGST1, MINDY1, MORC3, MRPL36, MRPL38, MRPS12, MTMR10, NCOR1, NDUFA9, NINJ1, NOP56, NPEPPS, NUDC, OGA, OR52A1, PIGR, PIK3R6, PIP5K1C, PLAUR, PLEKHO2, POU2F1, PSMB3, RABAC1, RALGAPA1, RASSF7, RHOA, RIOK3, RNF44, RPL29, RPL4, RPLP0, RSPH1, SCAF11, SDHAF1, SF3A1, SIPA1, SIPA1L3, SIT1, SLC15A3, SLC4A1, SNCG, SNRK, SNX10, SP110, SP3, SUCLG1, TMF1, TOR3A, TRAM1, TRMT1, TSGA10IP, TSSC4, VBP1, VKORC1, WNK3, YARS2, ZNF580

Column: mmc2.xlsx-Table_S6-Unnamed_11
Genes (133): ABCA1, ABHD2, ABLIM3, ABTB1, ACBD5, ADAM32, ADAP2, ADGRE5, ADRB2, AKAP13, ALOX15, ANXA6, APEH, APRT, ATF2, BAG1, BBOF1, BCL11A, BLK, BLMH, BLNK, BLOC1S1, CAAP1, CACNA2D2, CCDC22, CD200, CD52, CD53, CD81, CEP250, CERS1, CHD8, CIC, CISD2, CIZ1, CMTM2, COG4, COPZ1, COX5B, COX7A2, CREB3L3, CTDP1, CXCR1, DOCK11, DOCK9, DPEP2, EEIG1, EIF2D, FAM50A, FBXO33, FBXW5, FGD4, FLAD1, FOXH1, GABRR3, GLRX5, GOPC, GPAT3, GPT2, GPX1, GUCA2A, HCFC1R1, HCST, HMMR, HP1BP3, HSD17B11, IFI6, IKZF5, IL19, INPP5F, ITGB2, ITPRIP, JOSD2, KBTBD7, KHDRBS1, LLGL2, LRRC10B, LSM10, LY6E, MARK2, MAST3, MPST, MRPS2, MS4A1, NCOR1, NDUFA6, NDUFS5, NR3C1, NYX, OGA, OR2A5, PACSIN2, PDLIM7, PHF20, PJA2, POLR1H, PREX1, PRIMPOL, PRKCD, PRMT1, PSIP1, PUM1, RAB7A, RARS1, RAVER1, REM1, RHOG, RNF6, RPL13A, RPL22, RPL26L1, RPS10, RPS15, SF3A1, SIDT1, SLC61A1, SMARCA5, SP3, SPACA4, SRPK1, STAG2, STRN3, SUPT16H, TAF7, TBC1D26, THOC5, TMED5, TMED7, TSR3, UBE2U, UFC1, WIPF2, ZNF12

Column: mmc2.xlsx-Table_S6-Unnamed_12
Genes (129): AAAS, ABI2, ACP1, ADAM9, ADORA3, AIPL1, ANP32A, AP4B1, ARHGEF1, ARPC4, ATG16L2, ATG2A, ATG9A, ATP5MC2, ATXN1L, B3GNT2, BAX, BAZ1B, BCL2L1, BCL3, C2CD2L, CACNG5, CBFA2T2, CCDC88B, CD47, CELSR1, CEP350, CHCHD1, CHMP2B, CHMP5, CHST12, CNOT7, COPS6, COPZ1, CRISP3, CTF1, CTSG, CXCR5, CYC1, DES, DGKA, DRC2, EBF1, EIF2B5, EPSTI1, FAM13B, FAM53B, FAS, FCAR, FOXN2, GABARAP, GCNT4, GIGYF2, GMPR, GOLPH3, GPATCH4, GRSF1, GZMK, HMGCR, HP1BP3, IDH2, IFNGR1, IGF2R, IKBIP, IRF1, IRF9, KIDINS220, KIF5B, KLHL2, KMT2A, LAG3, LEPROTL1, LY6G6F, MEPCE, MICAL1, MIF4GD, MIIP, MRPL40, MXD1, MZT2B, NAB1, NAXD, NDUFA1, NDUFA7, NDUFB2, NKX2-4, NME3, OCIAD2, ORM2, OSBPL8, OTUD4, PADI4, PGD, PHC2, POU2AF1, PPP1R7, PPP6R1, PREX1, PUF60, QSOX2, RIOK3, RIPOR2, RPL5, RPL6, RPL7, RRAS, S100A9, SCAMP2, SEMA3F, SIT1, SLC43A3, SLC7A6OS, STK10, SUPT5H, SUZ12, TEPSIN, TLK1, TMEM115, TMEM205, TMEM219, TSTD1, TYMS, UBE2B, UBR4, ULK1, UNCX, VCF1, ZBTB32, ZBTB48

Column: mmc2.xlsx-Table_S6-Unnamed_13
Genes (133): ABCB4, ABHD5, ADAM11, AKAP13, ANPEP, ARL2, ATP2B4, ATP5PO, B3GALT4, BCL6, CACNG6, CBFA2T2, CCDC6, CCL14, CCNG1, CD52, CD83, CDCA5, CDV3, CHTOP, CIAO2B, CISD2, COBLL1, COL4A2, CPD, CPPED1, CRKL, CSF2RB, CSNK1G2, CWH43, CXXC5, CYLD, DNAJC9, EEF1G, EIF3A, EIF4G3, ELF1, ELP6, ENO3, EPB41, ESCO1, ETNK1, EXTL3, F9, FCHO1, FCRLA, FILIP1L, FOXK2, FRAT1, GBF1, GCC1, GIGYF2, GLIPR1, GPR68, GZMM, HCK, HDAC1, HDC, HHEX, HOOK3, HSPD1, HTR2A, IER3IP1, INPP5D, IRAG1, IRAG2, ISLR, KIFC2, KLF16, KLRG1, LSM4, MEA1, MMP8, MRPL23, MRPL39, MRPL53, MX2, NABP1, NR3C1, NTMT2, NUBP1, OGFR, OSBPL11, OST4, OTUD4, PARP12, PCED1B, PDHB, PFDN1, PFDN5, PKN1, PLAUR, PML, POLD4, POTEG, PPP1R15A, PRP4K, PTBP2, PTPN23, RANGRF, RFXAP, RNF13, RNF44, ROPN1L, RPL26, RPL7A, SCAMP3, SLAMF6, SLC25A39, SLC27A1, SMPD1, SPAG9, SPANXN2, STXBP2, SUPT6H, TBCB, TET2, TMEM120A, TMEM131L, TOR1AIP1, TPP1, TRIP4, TRMT1, TSG101, TUBA8, TXNDC17, UBA1, USP12, USP4, VPS51, VPS9D1, YY1, ZNF581

Column: mmc2.xlsx-Table_S6-Unnamed_14
Genes (135): ABHD12B, ABHD2, ACAA2, ACAP2, ACBD3, ADGRG3, ADGRG5, AGER, AKAP13, ALOX12, ANGPTL1, ANK1, APOBR, ARMCX3, ASB7, ATP11A, ATP13A3, ATP5PD, ATP6V1F, AZU1, BAZ1B, BCKDK, CAPZA2, CARD8, CCDC85B, CCDC86, CCNJL, CCNK, CEPT1, CERKL, CHD7, CILP2, CLNK, CR2, CREB3, CSK, CTCF, CXCR2, DOC2A, DPY30, DRAP1, DYNC1H1, ECI1, EIF2AK2, ERGIC3, ERLEC1, ERN2, ETHE1, EVA1C, EXOSC10, F5, FASTKD4, FGFBP2, FOLR2, FTSJ3, GABPA, GADD45GIP1, GLOD5, GPR108, GPR27, HECTD1, HSPA6, IFNLR1, IL2RG, INTS6L, IRF2BP1, ISCA1, IST1, KCNJ2, KIAA0232, KIF3B, KLF16, KRAS, KRT10, KRTAP21-3, LBR, LEF1, LILRB3, LMBR1L, LMO2, MAGEB6, MDFIC, MED13L, MEN1, MIEN1, MPHOSPH8, MPST, MSH6, NACA, NDUFB11, NOSIP, NSD3, NYX, OR52R1, OR7C2, PBX2, PDCL, PGP, PLEKHA3, PLIN4, PNKP, POLRMT, PTBP2, PTPN12, PYGO2, RAB31, RAPGEF3, RBM47, RNF11, RNF44, RPL27, RPL7, SCGB2A2, SF3B2, SKAP1, SLC25A38, SLC30A7, SLC4A1, SMIM20, SPC25, SUPT20HL2, TAF7, TBC1D17, TBC1D26, THAP11, TIMP2, TMEM161B, TOMM7, TRAPPC1, TSR3, TTYH3, UBE2B, UFC1, WEE2, ZNF140

Column: mmc2.xlsx-Table_S6-Unnamed_15
Genes (136): AAAS, ACAT2, ACOD1, ADAD2, ADSL, AGAP1, AIPL1, AKAP13, ALOX5, ARHGAP26, ARMCX3, ASB16, ATP6AP1, ATXN1L, BABAM2, BAZ1B, BCL11A, BCL11B, BPI, BTBD7, BTN2A1, CA4, CARMIL2, CBFB, CBX7, CD4, CDA, CEP350, CMTR2, COA4, COQ10A, CSK, DENND2D, DGAT2, DGCR6L, DNAJB14, DNAJB9, DNAJC24, DNAJC4, DOK2, DR1, EEF1B2, ENTPD1, FCRL5, FIP1L1, FKBP1B, FLAD1, FMOD, G6PD, GALNT3, GNAZ, GOLGA7, GOLGB1, GRPEL2, GYPC, HAGHL, HCFC1, HCRT, HLA-DMB, HMGCL, HOXB8, IDO1, IGSF3, IMPA1, INKA2, INPP5D, ITSN2, JOSD2, KCTD12, KIR2DL2, LAMP3, LEMD3, LILRA2, MAN2B1, MPEG1, MPST, MRPL55, MRPL58, MRPS12, MTX1, NCAPH2, NFIX, NIBAN3, NOL7, NR1I3, NRBF2, NSMCE1, NSMCE2, PARP10, PARP9, PAX2, PCNX4, PCSK9, PFDN5, PGGHG, PGLYRP1, PITX3, PLD3, PPP3R1, PRKD2, PRRC2A, PRSS33, PSEN1, PSMB9, PTPN6, PTTG1, RASA2, RB1, RBP7, RNF146, RNF44, RPIA, RPL41, RPLP0, RPS6KC1, RSPH1, SAMD9, SELENOW, SIRPG, SLC10A3, SLC17A6, SLC4A1AP, SRPK1, SRSF4, SS18L2, THRSP, TOB1, TRIM25, TSEN54, TSNAX, TSR2, UBR3, ULK1, UNCX, ZFYVE16, ZNHIT1

Column: mmc2.xlsx-Table_S6-Unnamed_16
Genes (138): ABCG2, ACO2, ADAM29, AGRN, ALPG, ANAPC11, APOL3, ASXL2, ATP13A1, ATP5F1C, ATP5ME, ATP6V1B2, ATXN1L, ATXN3L, BAG1, BAG4, BANK1, BAZ1B, BAZ2B, BCL3, CAVIN2, CCDC51, CCDC6, CCT7, CD320, CDK17, CDK4, CHCHD5, CHID1, CHSY1, CLPX, COMTD1, CORO2B, CPD, CRK, CRKL, CTBS, DCTPP1, DDX42, DENND5B, DLG3, DNAJB14, DPM3, DYNC1H1, E2F2, EAF1, EDC4, EIF2B4, EIF2S3, ELL, ELOVL1, EML3, FAM53C, FAR1, FASN, FBL, FBXO46, FGF3, FLT3LG, FRAT1, FUNDC2, GINS2, GNA13, GSPT1, H3C11, HCST, HSD17B10, HSP90AB1, IBTK, IFNGR1, INPP5D, IVNS1ABP, KCNG2, KIF13A, LGALS12, MAPK3, MATK, MBD6, MED25, MID1IP1, MKLN1, MORC3, MPST, MRPL27, MRPS15, NDUFAB1, NDUFS4, NMT2, NOP2, OLIG2, OR52A1, PCSK7, PDCD10, PIGA, PPP1R16B, PPP2R1A, PPP4R3B, PRKCSH, PSMB5, PSMD8, PTCRA, QTRT2, RAP1B, RB1CC1, REC8, RGS19, RNASE2, RPS10, S1PR1, SBNO2, SETD5, SH3BP5L, SLC10A3, SLC10A6, SLC7A7, SLCO4C1, SMCHD1, SMPD1, SNTN, SRPK1, TAF4, TCIRG1, TGOLN2, THAP4, TMED5, TMEM14C, TMEM205, TOGARAM2, TPM4, TRAM1, TRAPPC9, TSPAN13, TUBB2B, UTP25, VCAN, VCP, XPO6, ZFTRAF1

Column: mmc2.xlsx-Table_S6-Unnamed_17
Genes (138): ABLIM1, ACOX1, ACP1, ACTR1B, ADAM32, ADAMTSL2, ANPEP, AP1AR, AP5B1, ARHGAP26, ARHGAP9, ATF2, ATXN1L, BBX, BCL2L1, BEND4, BOLA3, BTBD2, CACNA1I, CAPZA2, CASS4, CAST, CCNJL, CCNK, CCT3, CDK1, CHD3, CIAO2B, CLIC3, CNPY2, COIL, COMMD1, COX5B, CREBZF, CRKL, CSNK1D, CYSLTR1, DCK, DCTN3, DEF6, DENND11, DNAJC13, DNPH1, DTX1, DVL1, DYNC1H1, ECI2, EEFSEC, EIF3B, ELOVL1, ELSPBP1, ENG, EOMES, EPS15L1, FAM199X, FBXW7, FCRL2, FCRL3, FLII, FOSL2, G3BP2, GABRB2, GLS, GP9, GPR160, GPR27, GRAMD4, HIF3A, HSF2, ICAM2, IFI35, IFNGR1, IFRD1, INPP5D, INSR, IRF2BP1, ITGB7, JPT1, JTB, KDM1A, KLRF1, LANCL1, LIN7C, LOX, LPAR5, LRRC10B, MELTF, MGRN1, MIF, MRPL37, MSL1, MX2, NCOR2, NDUFC1, NTN1, NUP62, OAS2, OCIAD1, OCIAD2, OSBPL5, OXR1, PDLIM7, PI4KA, PLEKHN1, PLIN3, PLXNB3, PPP1CA, PPP1R15B, PRELID1, PRPF39, PTCRA, PYGM, RAB2A, RBM10, RITA1, RNF223, RPL27, RTN4, SCO2, SIK1, SLC14A1, SNF8, SOX1, SPAG9, STRADB, TAF4, TRIM51, TSPO2, TUBGCP6, TYK2, TYROBP, UBE2A, UGT2B11, UXT, VPS16, VPS18, WASHC4, ZNF32

Column: mmc2.xlsx-Table_S6-Unnamed_18
Genes (140): ACYP2, AEN, AGGF1, AIF1, AKAP12, ARHGAP26, ARMCX6, ATP6V0E2, ATP6V1A, BCAR1, BCORL1, BTBD2, BTG2, CAAP1, CAP2, CCDC47, CCL5, CCNK, CCR7, CD47, CD96, CDC50A, CHST11, CIB1, CLEC4M, CMIP, COX14, COX17, CPM, CREBZF, CRKL, CSAD, CSDC2, CTF1, CTNNBL1, CUX1, CYB561A3, DAXX, DHX58, DTL, DYNC1H1, EIF3I, ELMO1, ELOVL2, EOMES, EP400, EPB41, EPS15L1, ETHE1, EXOC3, F5, FAM32A, FAM3A, FARSB, FBXW5, GATB, GLCCI1, GMIP, GNB4, GPD1L, HAGHL, HIGD2A, HMGB1, HOXD9, IDH2, IDH3G, IMP4, ITGB3, KCNN4, KRT73, LAT2, LBR, LEO1, LMAN2, MBNL2, MCOLN2, MEPCE, MIMS2, MOGS, MRPL14, MRPL46, MS4A12, MX2, MYBPC3, MYO6, MYO9B, NAA16, NMUR1, NOP53, NOTCH2, NTAN1, NUP98, OAS1, OSTM1, PAK1, PDE8A, PGD, PIP5K1C, PITHD1, PMF1, POLR2L, POP7, PPP6R3, PRRC2C, PSMA2, PTAR1, QSOX2, RBM47, RFXANK, RNF24, RPL26, RPL41, RPS7, RTL1, RUBCN, SCAF4, SDCBP, SDE2, SETD5, SGF29, SGSM2, SIPA1, SIRPA, SKIC3, SNX10, SPOPL, ST3GAL4, SUPT20HL2, SUZ12, TFF3, TLE1, TNFRSF17, TUBB1, TUBB4B, UBAC1, UBE2J1, USP12, USP20, VAMP7, ZNF408

Column: mmc2.xlsx-Table_S6-Unnamed_19
Genes (141): ACBD6, ARF4, ARHGAP26, ARL11, ART4, ATAD3A, ATG14, AURKAIP1, AUTS2, B3GNT2, BCL10, BEST1, CALCOCO2, CAMK2N1, CAST, CCL14, CCL4, CCL5, CDH22, CERT1, CES1, CIC, CIMAP1B, CNOT11, COG3, CORO1C, CPSF4, CTTN, CYGB, DAPP1, DDX42, DEDD2, DNAI7, DNAJC9, EIF4EBP1, ETFRF1, EVI5, FBXO32, FBXO44, FCER2, FMR1, GALNT3, GALNT9, GATA1, GDAP1, GP9, GPM6A, HAND1, HAX1, HCFC1R1, HCK, HCRT, HELZ, HIPK2, HJURP, HNRNPUL1, HSPA13, HSPA1A, HSPA5, IFT80, IKZF5, IL1R2, INPP4B, ISCA1, ISLR2, ITPR2, KCNG2, KPNA4, KRTAP6-1, LBR, LILRA2, LMAN2, LRIG1, MAL, MOB3B, MROH6, MRPL10, MRPL36, MRPL47, NDUFA7, NDUFB4, NDUFV1, NEIL2, NHS, NIBAN2, NLRP12, NME3, NUFIP2, OLFM4, OR2T2, OR5M1, PCF11, PDIA6, PEPD, PHKG2, PICALM, PITPNA, PIWIL3, PLAAT5, PLIN5, PPM1G, QPCT, RBM38, RBM4B, RBX1, RDH12, REPS2, RFX1, RFXANK, RNF157, RPL3, RPL41, RPS9, RRP9, RTP4, SETD5, SGMS1, SMARCA5, SNRPD3, SOD1, SPANXN2, SPIB, SSR4, ST3GAL6, STMN3, TBCEL, THOC5, THYN1, TMEM141, TMEM156, TMEM167B, TNIP2, TOLLIP, TRIM56, TRMT1, TUBB, VMA21, VPS51, ZFYVE16, ZNF438, ZNF860

Column: mmc2.xlsx-Table_S6-Unnamed_20
Genes (136): ACSL1, ACTN4, ADAM7, ADIPOR1, ALDH9A1, ALDOC, ANKRD11, ARG2, ARHGAP20, ARHGAP4, ASF1A, BCL2L13, BRD1, CALD1, CANX, CARD9, CCL4, CCNG1, CCNK, CCNQ, CD55, CD83, CDC6, CENPT, CHIT1, CHPT1, CNOT7, COG3, CR1L, CREB1, CYFIP1, CYP2R1, DDX42, DEXI, DHX32, DICER1, DNAH11, DNM1L, DOK2, DUSP1, EIF2AK3, ERICH1, ETV7, FAF1, FAM177B, FAM3A, FBXW4, FHIT, FRAT2, GBA2, GDAP1, GP1BB, GPCPD1, GPR142, GRAMD1C, HINT2, HOOK3, HUWE1, IMPDH2, INKA2, IRAK4, ITGB3, ITPKC, JAKMIP2, JTB, KIF13A, KLRG2, KRT73, LSM3, MAGED1, MAP4K5, MMS19, MRPL22, MRPS18B, MRPS23, MSRB2, MTR, MZT2B, N4BP1, NCAM1, NCF4, NDUFA6, NDUFAF6, NDUFB11, NFAM1, NFE2L2, NLRC3, NUBP1, OLIG1, PAX2, PDCD10, PICALM, PLXNC1, PM20D2, PNLIPRP2, POLE4, POU2F1, PPP1R12A, PPP4R2, PRKACA, PRKCD, PRRC2C, PTGDR, PTP4A1, RFLNB, RIGI, RIN2, RMND5B, RNF223, RPIA, RPL10, RPL4, RPLP0, RTCB, RTL8A, SBF2, SGPP1, SLC25A44, SLC5A3, SLC6A16, SORL1, SPG21, SPTSSA, STK4, STX8, SYPL1, TBL3, TFIP11, TRAPPC10, TSR3, UBR4, VAMP8, WEE2, WTIP, YARS1, ZNF18

Column: mmc2.xlsx-Table_S6-Unnamed_21
Genes (138): AAAS, AATF, ABCG2, ACOT11, ADAM28, ALPG, ANK1, ANKS1B, APOD, ASCC2, ASMTL, ASPHD2, ATG16L2, ATP6V0A1, ATP8B4, AURKB, B3GALT4, B3GAT1, BRF2, CAPN2, CARD6, CAST, CCDC178, CD160, CDA, CEP78, CHMP1B, CKLF, CMC2, CNNM3, COPS5, CREB5, CSTA, CTTN, CYB5R5, CYP1B1, DCP1A, DESI1, DMRT3, DNAJC16, E2F3, EDC4, ELL, ERAL1, ERLEC1, EVI2B, FBXO6, G3BP1, GABARAPL2, GP1BA, GPR160, GSN, GSTO1, HLA-DMB, HNRNPM, HTR2A, ICAM1, IFNLR1, ILF2, INKA2, INPPL1, ITPR2, JTB, LAP3, LDLRAP1, LIN7A, LNX1, LRRK2, MAN2A2, MCMBP, MCRS1, MIER3, MINDY1, MPND, MRPL24, MRPL54, MS4A3, MTURN, MYSM1, NCOA1, NEMF, NFKB2, NFYA, NUP214, OSGIN2, OXLD1, PIH1D1, PLCG2, PMVK, PRAP1, PRDX4, PRRC1, PTGDR, RAN, RNASEH2B, RNF157, RPL41, RPS27, RRP9, RTL1, SDHAF1, SECTM1, SESN2, SETD1A, SETD5, SKAP1, SLC30A7, SLC61A1, SLC9B1, SLCO4C1, SMIM29, SMIM5, SNUPN, SPG21, SPTAN1, ST6GALNAC2, STAC3, STX3, TAS2R39, TBCB, TCEAL3, TCF15, TCF7, THOC6, THRSP, TLE4, TMEM116, TMEM131L, TRAPPC10, TST, UCP1, UFL1, VBP1, VPS4A, WDR54, YJU2B, ZBTB11, ZCCHC18

Column: mmc2.xlsx-Table_S6-Unnamed_22
Genes (141): A4GALT, ACAT2, ACBD3, ACLY, ADAM8, ADGRE1, AFF3, ANKRD11, ANO6, ANO7, ANTXR2, APBB1, APRT, ARPC5, ATP2B1, ATP5PF, BECN1, CALD1, CAMKV, CAPZB, CCDC28A, CCDC85C, CCDC86, CD180, CHCHD2, CHCHD5, CHRNA10, CIMIP2B, CLYBL, COX5A, CPEB1, CYSLTR1, DDX60, DEPDC1B, DHPS, DICER1, DNAJC14, DNPEP, DOCK4, EFHD2, ELL, EMG1, ENDOG, ERBB2, ERN1, ETNK1, EXOSC9, EZR, FAU, FCER1A, FCN1, FCRL5, FGL1, FHIT, GARIN1B, GCLC, GHDC, GNAI3, GNG11, GSTO1, GXYLT1, HIF3A, HINT2, IGSF8, IL2RB, IL32, IMMT, IMPDH1, IRF8, ITLN1, ITSN2, KPTN, KRTAP6-1, LAX1, LILRB3, LMO7, MGRN1, MPV17, MSL1, MYBPH, MYO10, NAB1, NCOA5, NDUFAF5, NDUFS7, NDUFV2, NEDD9, NFIX, NFYA, NOL11, NUDT1, OGT, OR11A1, OR2T4, PACSIN2, PAFAH1B3, PECAM1, PGP, PHKA2, PLAGL1, POGLUT1, PPP6R1, PRKACB, PRRC2C, PSMD1, PSMD3, PSMD8, PTPN4, RAB1B, RAB32, RARA, RBM6, REEP3, RNASEH2A, RPS10, RSAD2, SAMD3, SECISBP2L, SESN2, SH3BP5L, SIRPD, SLC10A6, SMARCAL1, SMC4, SMPD1, SNX14, STXBP2, SUSD3, TAOK1, TASOR2, THAP12, TLR8, TMEM138, TMEM203, TMOD1, TNS3, UBAC1, VAMP7, ZBTB44, ZNF302, ZNF700

Column: mmc2.xlsx-Table_S6-Unnamed_23
Genes (141): AAMP, ABCA13, ACSL6, AGO4, AHCTF1, AKR1B15, ALDH16A1, ALDOA, ANKRD22, ARID3B, ARL3, ASGR1, ASPSCR1, ATF7IP, B3GAT1, BICD2, BLK, BLOC1S4, BRK1, CABLES1, CANT1, CARD11, CCDC127, CCDC88C, CCSAP, CD320, CDC14A, CDC42SE2, CEACAM8, CENPA, CHD4, CHMP6, CHST11, CILP2, CLEC4M, CPEB2, CSNK1D, CSNK2B, CTR9, CTSA, CYB561D2, CYP19A1, DBI, DCAF4, DCXR, DDX3Y, DDX42, DDX49, DENND5B, DMAC2L, DNAJB13, DNAJB9, DPP4, E2F2, EFR3A, ELSPBP1, ENDOV, ESAM, EXOC6, FASLG, FLOT1, FTHL17, GDAP2, GMFG, GP1BA, HACL1, HIPK2, HMG20A, IFI27, IGBP1, IL18R1, IRF2BP1, ITPR2, JAKMIP1, KAT5, KMT5A, KRTAP10-10, LAT2, LCE3B, LMBR1L, LTA, LTA4H, MAP2K4, MAPKAPK2, MCRS1, MIF, MRPL37, MSL1, MTMR4, MTX3, NABP2, NCOA1, NDUFA1, NPM3, NUMB, NXF1, OAZ2, PCDHGC5, PDCD7, PHC2, PHF20, PIAS1, PLEC, PLEKHG1, PLXND1, PPP4R1, PRNP, PROB1, PRSS23, PSMC5, RAB1A, RAB1B, RAP1B, RB1, RBM14, RNF14, RPL13A, SAFB2, SAMHD1, SEC14L1, SEC61B, SEMA7A, SERP1, SGTB, SLC25A51, SLC6A8, SLC9A7, SMG6, SPOPL, TCF7, TMEM125, TMEM167B, TOR1AIP1, TRAPPC6A, TUFM, UBAC1, UCHL3, VEGFB, YARS2, ZFAND2B, ZNF700

Column: mmc2.xlsx-Table_S6-Unnamed_24
Genes (142): ACADVL, ACSL3, ADNP2, ADRA2C, ALOX5, ANKRD11, AP2S1, APOBEC3G, ARHGEF1, ARID1A, ARL11, ARMCX2, ATN1, ATOSA, ATP6V1F, B4GALT3, BATF, BCKDK, BCORL1, BEST1, BET1, BFSP1, C5AR2, CASP12, CAST, CCP110, CD300LF, CDC25B, CDH22, CEP44, CKS2, CLPP, CMSS1, CPEB4, CUTA, DNM2, EEFSEC, EFS, EIF2AK1, ELP6, EPHX1, ERCC1, EXTL3, EZR, FBN2, FBXO11, FCHSD1, FUCA1, GABRQ, GAL3ST4, GNG11, GPATCH8, GRM4, GSKIP, HAUS1, HBQ1, HERC6, HIPK2, HK2, HMGCL, HNRNPA2B1, HS3ST6, HSD17B11, IKBKB, IL27RA, IL2RB, IMP4, INKA1, INTS8, ISG20, KCNK16, KLHDC3, KLHL9, LATS2, LIX1, LTB4R2, MAP2, MAP3K11, MAPKAPK2, MDFIC, MRM3, MRPL41, MRPL51, MYC, MZB1, NBEAL2, NCAPG, NDUFS2, NDUFS8, NFYC, NT5E, P2RY8, PABPC1, PALB2, PBX1, PCED1A, PCGF1, PDCL, PES1, PIKFYVE, PITX3, PLEKHM1, PLXDC2, PPHLN1, PPP4R3B, PRAMEF13, PRIMPOL, PRKCH, PRKCQ, PRPF8, PTGS1, RARS1, RGS18, RGS9, RNASEH2A, RNASEL, RNF19B, RPL10A, RSRC2, RSU1, SAT1, SCP2D1, SDF2L1, SEC61G, SIK1, SLC14A1, SMTNL1, SPTSSA, SUCLG1, SUSD3, TARDBP, TCN1, TGFBR1, THBS4, TMEM59, TNFRSF9, TOMM7, TTYH2, UBA7, UQCRFS1, VPS13C, ZNF695

Column: mmc2.xlsx-Table_S6-Unnamed_25
Genes (141): ACVR1B, AEBP2, AHCTF1, ALMS1, ANO9, ANXA1, ANXA5, APAF1, ARF6, ARHGDIA, ARID3A, ATG9B, ATP6V1C1, BAD, BAZ1A, BLCAP, BRD1, BRD2, BST1, C1QA, CCDC12, CCL2, CD2AP, CDC25A, CDC42, CEBPB, CHST11, COL17A1, COMMD5, COPE, CSF3R, CTNNBL1, CYP1B1, DAAM1, DAD1, DNAH1, DPP4, E2F5, ECI2, ESAM, ETFA, ETFRF1, FAIM2, FASLG, FBXL18, FBXL6, FGL2, FLRT2, FOXF2, G6PD, GAB3, GBF1, GEMIN6, GLRX2, GLS, GP1BB, GPATCH8, GRSF1, GSG1L, GTF2E2, HCFC1R1, HIVEP2, HLX, HOXC4, HS3ST1, HSD3B7, IFNGR2, INAFM1, IPMK, JOSD2, KDM4C, KLK2, KLRG2, KRT25, LAMP1, LETM2, LMNB1, LY9, MAGOHB, MIF4GD, MMD, MME, MMP25, MRPL12, MS4A12, NAA50, NAXD, NCOA1, NFE2L2, NOC4L, NOL12, NOTUM, NRROS, NSA2, OMA1, OPTN, OSBPL10, PALB2, PAXIP1, PBX2, PHF3, PHIP, PIK3R2, PLEKHA5, PLEKHF1, PLEKHO2, POLR1H, POLR2L, PRKCE, PRRC2C, PSMC3, PTCH1, PVR, RAP1A, RAVER1, RGS14, RNF10, RNF169, RPL26, RPL5, SAFB2, SAR1B, SCAF11, SEC63, SGF29, SHMT2, SLC25A5, SMPDL3A, SP9, SS18L2, SSTR3, STRADB, SURF2, TBC1D23, TMEM33, TNIP1, TUFM, VCF2, WNK3, ZFYVE19, ZNF438

Column: mmc2.xlsx-Table_S6-Unnamed_26
Genes (139): AMD1, ANLN, ANTXR2, AP1AR, AP3D1, APLP2, APOBEC3G, ARCN1, ARID1A, ARID4A, ARL11, ASNSD1, ASXL2, ATRAID, BRWD1, BTBD6, CA4, CCDC178, CD24, CD58, CEACAM6, CELF2, CLPP, COMTD1, CR1L, CRIPTO3, CS, CYB561A3, DAAM1, DCLK2, DGKZ, DNAJB12, DR1, DYNC1LI1, EIF4EBP1, ERCC6L2, EZR, FAM53C, FGF19, FPR2, FRAT2, GADD45GIP1, GAL3ST4, GFI1B, GOLGB1, GPX4, GUCA1B, H3C11, HAPLN3, HMGB1, HMGCR, HMGXB3, HSPA9, HTT, HYAL1, IL4R, IL7R, IRF2, ITPR2, KANSL1L, KRTAP22-1, LARP1, LCAT, LCMT1, LDLRAD3, LONP1, LRFN4, LSM2, LST1, LYAR, MAP2K1, MED16, MGA, MIDN, MIMS2, MPHOSPH10, MRPL38, MRPS26, MSRA, MT1E, MVD, MZT2B, NCR1, NEURL4, NLRX1, NR1I3, NSDHL, NSUN5, NUCLEOLIN, OSBPL1A, PCMTD1, PHPT1, PITHD1, PIWIL3, PLAC9, PLCH2, PNP, PPHLN1, PRF1, PRKAR2B, PRSS41, PVRIG, RAB33A, RC3H1, RFXAP, RIN1, RNASE3, RPGRIP1, RPL26L1, SIGLEC1, SLC20A1, SLC25A24, SLC71A1, SPINK6, STAM2, STIM1, STX18, STX3, SUPT6H, SVBP, TCEAL4, TCL1A, TFE3, TGFA, TGFB1, TGIF2, TMA7, TMEM106B, TMEM208, TMEM214, TMEM35B, TOMM22, TRABD2A, VPS37B, ZC3H11A, ZDHHC4, ZNF580, ZNF664, ZNF749

Column: mmc2.xlsx-Table_S6-Unnamed_27
Genes (140): ABCB1, ACAP1, ADAM10, AKNA, AMMECR1, ANKRD10, ANKRD11, AP5B1, APOA1, APOL3, ASB2, ASXL1, ATG9B, B3GNT5, B4GALT5, BCAM, BMP2K, BNIP2, BPHL, BRD1, BRD9, BSG, CALML6, CAMKV, CAMP, CASZ1, CCDC17, CCDC71, CCNY, CD38, CENPB, CHD7, CMKLR1, COL4A3, COPB2, CTDNEP1, CXCR5, CYRIA, CYRIB, DDX39A, DERL1, DMXL2, DROSHA, EEF1G, ELOVL7, EMID1, ENPP3, ESD, EXOC6, FAM76B, FAR2, FRY, FRYL, FUT5, FXYD5, GABRA4, GBA1, GNL3, GP6, GPCPD1, GPR143, GPX7, GTSF1L, GUSB, HCN1, HIVEP2, IARS1, ITPRIPL1, JAZF1, JTB, KIAA0319L, KIF1B, KPNA4, LIPH, LSM4, MACF1, MAP1S, MAPK3, MDM4, MOV10, MRPL34, MRPL46, MZF1, NDUFA2, NDUFB1, NDUFS4, NFE2L2, NT5C, NUDT21, NUP50, ODF2L, OR2A14, PADI4, PARP11, PCBP1, PDXP, PHF3, PHRF1, PIGQ, PIK3C2A, PLEKHF1, POC1B, PRCC, PRMT1, PSMA4, RBM38, RHOG, S100Z, SAFB2, SAMD1, SARM1, SFT2D1, SLC2A6, SLC38A2, SLIRP, SMARCB1, SNPH, SNX17, SOX1, ST6GALNAC2, SURF2, SWAP70, TBC1D9, TBCB, TFPT, TLR5, TM4SF4, TMCO6, TMED5, TRAPPC9, TRIP11, TSLIG3C, TSNAX, UQCR10, USP18, USP5, VAMP8, VPS11, XAB2, XAF1

Column: mmc2.xlsx-Table_S6-Unnamed_28
Genes (138): ABRAXAS1, ACSL3, ADAR, ADGRB2, ADIPOR1, AKR7A2, ANKRD30B, ANKRD36B, ARPC5, ASAP2, ASPM, ATAD3A, ATG4B, AXIN2, B3GALT6, BABAM2, CALM2, CCDC14, CCL8, CD70, CELF1, CEP250, CEPT1, CERS2, CFP, CKAP5, CLSTN3, COMMD7, CPNE5, CTSW, CXCL1, CXCR6, DCK, DCP2, DESI1, DHX38, DNPEP, EBP, ELP2, ENAM, FAM234A, FCGRT, FES, FEZ2, FGR, FLT1, GMPS, GPAT3, GSTO1, GTF3C4, H1-10, HAPLN3, HCRT, HEBP2, HEMGN, IL19, IL1RN, ING3, INO80D, KCNA3, KLHL42, KRT10, KRTAP5-1, LARP1, LILRB1, LIMD2, LINGO3, LYAR, MAP2K1, MBNL2, MR1, MRPL15, MT4, MVD, NCOA1, NFATC2, NFKBIB, NIPBL, OASL, OR2AK2, OR2T1, OTOS, P2RX3, PAK1, PARP15, PARVG, PCBD1, PDHB, PECAM1, PHF13, PIH1D1, PIK3C2B, PIM3, PLAUR, PMVK, POLD2, POU2F2, PPIB, PPP2CA, PPTC7, PRDX1, PRELID1, PRTN3, PXYLP1, RAPGEF2, RASGRF1, RITA1, RMDN3, RPS11, SAP130, SCAMP2, SECTM1, SEZ6, SF3A2, SLC25A3, SLC4A7, SLC8A1, SSB, STX3, TBCEL, TCEA3, TENT2, TESK1, TFDP2, TIMM13, TLN1, TMEM109, TMEM161B, TMEM176A, TMEM205, TOP1, TRAPPC4, TYK2, ZDHHC23, ZFR, ZNF32, ZNF593, ZP4
